Paper: PMC12487532
Gene lists read by software from the paper's tables and supplementary files (Rummagene). Names were converted to human gene symbols, whatever the organism studied; row order is not kept.

Column: 12920_2025_Article_2216.nxml-Table_1-Genes
Genes (8): AURKA, NR4A1, HNRNPL, GAPDH, ARPC1A, BRD2, TRPM2, METTL3

Column: 12920_2025_2216_MOESM2_ESM.xlsx-Sheet1-Unnamed_1
Genes (379): GRIA3, BRDT, ARPC1A, GSTZ1, PARP16, EMC2, PEX6, SREBF1, PTEN, NR1H4, PARK7, PGD, POR, AXL, NR4A1, GPAT4, NFE2L2, IREB2, CAV1, SLC6A14, RPL8, NOX4, PTPMT1, AURKA, PARP3, CISD3, ATP5MC3, CHMP5, PSEN2, SOX15, ALOX15, SQOR, HNRNPL, TFAM, CD44, PRDX1, ACSL1, AOC1, CISD2, MAPK1, KAT6B, CHP1, DNAJB6, MEF2C, GGT1, GPX7, BAP1, PIM1, C19orf12, AKR1C3, FXN, PML, FTMT, PANX2, IFNA1, MXRA8, APOE, SLC1A5, SSBP1, PARP1, PTPN6, SMAD7, PROM2, STAT3, PCDH7, PSEN1, ZSCAN25, LPCAT3, PRKCA, NOX5, PTGS2, HIF1A, CA9, PARP14, CBS, NCOA3, CDC25A, CPEB1, PARP6, SIRT6, SDHB, FTH1, HSPA8, PKM, NEDD4, CGAS, KDM4A, PRKAA1, HLF, METTL3, MCU, ALOX15B, PDK4, BECN1, AGPS, NUP62, ACVR1B, OTUB1, ZEB1, ISCU, NUPR1, KRAS, YTHDC2, PARP9, RRM2, SDHD, TFAP2C, STEAP3, FAR1, BRPF1, MGST1, DUOX1, PARP10, TLR4, DLD, ETHE1, SMG9, NFS1, POM121L12, ETV4, SLC47A1, IL6, MIB1, PARP12, TRIM7, FXR1, AEBP2, CERK, CUL9, ACSL4, ENO1, PEDS1, SIRT1, PRDX6, FADS1, ATM, SIAH2, ACSF2, PHKG2, USP11, SREBF2, MPC1, RPTOR, GABARAPL1, ABCC5, SAT1, NOX3, MUC1, DHODH, PAQR3, ABCC1, CS, AKT1S1, VCP, FABP4, USP35, PCBP1, MTF1, CDO1, HSPA5, CAMKK2, KIF20A, FDFT1, PDSS2, PLTP, BEX1, EGFR, TNFAIP3, G6PD, SUFU, C8orf76, MITD1, ATF4, SLC11A2, CP, PARP2, CYP4F8, ABHD12, NSUN5, PPARA, SUV39H1, STING1, CHAC1, MICU1, ACADSB, CLTRN, CDH1, FBXO31, GSTM1, CIRBP, TIMM9, KLF2, PARP15, COMMD10, FANCD2, TFRC, UFL1, SRSF9, TGFBR1, BACH1, HSF1, PIK3CA, SIRT3, MDM2, AR, GALNT14, SRSF1, AIFM2, IGF2BP3, PARP4, COPZ1, DECR1, SRC, HRAS, TRIM46, TRPM2, TTPA, CHMP6, ALOX12B, PDIA2, AKR1C2, PPARD, GSK3B, OSBPL9, CREB5, USF2, ATF2, MDM4, FARP2, HDDC3, CD82, HMOX1, AMN, BRD4, STC1, CREB1, IDH1, SQSTM1, CYBB, PLA2G6, DCAF7, PEX12, NEDD4L, SLC40A1, LYRM1, ALOX5, PEX2, TAFAZZIN, GCH1, QSOX1, ESR1, SMPD1, PEX3, RRM1, EMP1, PARP11, FBLN1, CREB3, TRIM26, SLC25A37, TF, SP1, BRD3, MT1G, RNF113A, TGFB1, SLC39A7, ACSL3, GOT1, EZH2, IDO1, P4HB, ADAM23, CDKN1A, NQO1, TP63, CPLX2, MAPK8, SEC24B, SHARPIN, GDF15, MTCH1, ALOX12, AGPAT3, LRRK2, SDHA, ATG7, AHCY, MMD, MYC, KEAP1, LTBP2, CEMIP, CD38, CCT3, MLLT1, G3BP1, ACO1, NRAS, TRIB2, NUAK2, NDRG1, ADIPOR1, DPP4, PANX1, KDM3B, MLST8, CISD1, TFAP2A, MEN1, METTL16, FNDC5, INTS2, CDCA3, NCOA4, PARP8, BRD2, LCN2, YAP1, ALOXE3, FGFR4, PHF21A, LIFR, ATF3, GCLC, NF2, FH, KDM1A, RND1, BCAT2, IFNG, AKR1C1, FTL, PEBP1, GLS2, SDHC, TIGAR, DUOX2, SLC7A11, CYGB, SNCA, LONP1, SND1, LAMP2, TRIM59, MYB, NOX1, ELOVL5, LCE2C, TP53, ARF6, PRKAA2, WWTR1, NR5A2, TOR2A, DDR2, FADS2, HSPB1, MAPK3, FBXW7, CX3CL1, VDAC2, KLHDC3, CYB5R1, SCD, PER1, SESN2, RBMS1, ELAVL1, MTOR, KDM5A, GPX4, LRP8, ARMC5, MYCN, STK11, PTPN18, RARRES2, SOCS1

Column: 12920_2025_2216_MOESM3_ESM.xlsx-Sheet1-Table_S4_A_total_of_136_MiFeRGs_were_identified
Genes (136): CS, FADS2, SRSF9, CISD3, HRAS, MUC1, MIB1, PEX6, DCAF7, SREBF1, INTS2, MCU, TRIM26, NOX4, RRM2, VDAC2, AIFM2, CAV1, KDM3B, RNF113A, PARP1, STING1, USP35, MAPK8, SRC, FH, GOT1, USP11, NR4A1, PSEN1, HMOX1, UFL1, NSUN5, CHP1, ELAVL1, NCOA4, SRSF1, NFS1, CISD1, OTUB1, FTH1, HSPA5, ARPC1A, TP53, PLA2G6, SLC1A5, KEAP1, NEDD4L, SCD, SDHB, IGF2BP3, KRAS, RPL8, EZH2, HSPB1, VCP, METTL3, GABARAPL1, PRKCA, PRKAA1, PCDH7, PHKG2, DLD, DNAJB6, LONP1, GPAT4, SQSTM1, SHARPIN, SSBP1, EMC2, TFRC, LRRK2, SESN2, AURKA, FDFT1, ACSL4, CAMKK2, IDH1, NDRG1, BECN1, NUPR1, ACSL1, CISD2, MTCH1, PGD, RPTOR, G6PD, MTOR, PRKAA2, ABHD12, PARP16, PARP2, CCT3, RRM1, SIAH2, FANCD2, PDK4, TOR2A, BRD2, IL6, ACSL3, GCLC, SLC11A2, CGAS, ABCC5, TGFB1, TRPM2, SIRT3, G3BP1, MAPK3, ABCC1, NUP62, CIRBP, PRDX6, CDCA3, SLC39A7, PARK7, HSPA8, LPCAT3, AGPS, ENO1, TFAM, SMG9, SREBF2, PRDX1, FBXW7, P4HB, HNRNPL, STEAP3, SND1, FXR1, AHCY, CD44, NFE2L2, COPZ1, HIF1A
